Paper: PMC7960614
Gene lists read by software from the paper's tables and supplementary files (Rummagene). Names were converted to human gene symbols, whatever the organism studied; row order is not kept.

Column: 10911_2020_9465_MOESM1_ESM.docx-0-Gene_ID; 10911_2020_9465_MOESM1_ESM.docx-1-Gene_ID
Caption: an additional milk associated protein, mRNA levels from cultures grown at several conditions (Supplementary Fig.**S1**)  (DOCX 2185 kb)
Genes (40): ANXA5 CITED1 IGF1 CYP4B1 NR1I4 FN1 AREG SLC11A2 PSMC2 PIGR ENPP2 CDO1 TUBA4A CBX1 CES3 IGFBP5 LUM GHR PDE4B CD74 MYOZ3 TUBB TMSB10 MMP12 TGFB3 LCN2 TPM1 AKAP12 ALDOC PGK1 SLC25A4 FSTL1 SLC3A2 COL5A2 CCL5 LGALS1 SPARC CAT HDAC2 CCN1

Column: 10911_2020_9465_MOESM1_ESM.docx-2-H3K27ac_peak_associated_genes
Caption: an additional milk associated protein, mRNA levels from cultures grown at several conditions (Supplementary Fig.**S1**)  (DOCX 2185 kb)
Genes (280): PRELP SPRN SETX FAM120AOS LAMB3 TBC1D2 SRARP RELL1 ANXA3 PRMT8 UNC93A MYO5B FBXO44 CARD6 PLCB2 EEIG1 SLC20A2 S100A8 GGA3 MRPS16 PROM2 CD180 P3H2 QRFP CARD9 SLC38A6 SAP130 NOL12 EPHB4 CRTC1 ADIG IRX6 MIDN DMP1 RERG ESPNL ZBTB5 MTFP1 PPP2R2A HACD3 UBE2QL1 AFF4 KLHL36 KIF13A CCDC122 PAPOLG CHMP3 GRAMD1A ANKRD12 COX19 EMB MIEF2 SPG11 CPT1C SYNJ2BP BAHD1 DNAI3 TALDO1 NAP1L5 EBP BCAP31 COX15 DDO SEC24D CDC26 PBXIP1 GALE LCTL ST8SIA2 DYNC1H1 TET2 PDLIM2 DDX20 IDO2 RBM17 LIN37 BRI3 TNFRSF21 PADI3 RPS2 INTS14 RAP2A PON1 MAGOH WFDC11 SIK1 CHL1 OGG1 STK24 ITGB7 SMIM23 TMEM130 LETMD1 VPS45 DEPTOR NLRX1 CACUL1 ERO1B LMO4 EGFR RSPH9 KLHL15 KLHL26 DGKD EDC3 PAIP2B MDK DRC8 B9D1 SCOC MYCL AKR1A1 ATL1 EIF4E3 ERN2 ERI3 TPCN2 PLCD1 SDC4 SFTPB SELENBP1 MAP7D1 TMEM108 TRPV2 ZMYND10 FOS SEC11C SIAE KCTD9 KIF9 GC NPM3 EPB41L2 PPP2CA CHRNA4 CREB3L1 SRSF2 LCN2 CXCR6 PAOX RTN4IP1 SHC1 PPP5C TTC1 PLEKHH2 EXTL3 DCBLD1 TPM1 LRRC42 NRXN2 ABTB1 PLXNC1 ATF2 TMEM170B EFNA3 GNG8 DHX35 CDK19 GPCPD1 ATP5MJ RERE CYP24A1 ERICH6 STK35 MOB3B SETD7 AK1 GOLGA4 UBALD2 TMEM53 TBPL1 ZFAND4 LRG1 TBX5 LARP1 PTPRE TOMM34 MORN3 GRSF1 SEC16B ECHS1 RBCK1 GP1BA NAPB RIPK1 RBM47 CD68 MTHFSD TAF2 RNASEH2B MRAS CBLN4 AICDA FRAT2 SNRPE MSH2 TGM1 CCDC177 NDST2 FARSB ZDHHC19 XPO1 SATL1 ZC3H12C NR2F6 IFT52 BICDL1 CCDC191 CLUH PPIL3 CMTM3 ANKRD65 UCP3 EIF4ENIF1 GADD45A MCRIP1 CUX1 PAM16 SPACA4 ANKRD39 PGM1 DMD MYL9 EPGN GAS2L3 SLC25A19 UBE2C TEN1 SEC23IP LARP1B ILRUN HARBI1 PYCR2 ABCD2 TMEM62 S100A13 TFF2 KCTD2 POLDIP3 WASF2 CRISPLD2 OSBP ERP27 FNDC3B CCT4 FOXJ2 MAP6 POLR2D MRO ARAP1 ACP5 MPHOSPH8 PKP3 MCPH1 JPT2 ARF1 DIXDC1 SLC7A6 UBE2U NDUFA13 NXPE4 ACTR1B BPIFB4 EIF3B ZMYM2 KRT23 RGS20 CCNT2 PPP1R15B ANAPC13 RPGR ARHGAP33 TSSK2 SHROOM1 HDDC2 COG8 GNPNAT1 GPSM3 CD2 TBC1D4
